Paper: PMC5342422 (part 2 of 3)
Source: Rummagene, which extracts columns of genes from supplementary tables. Genes are given as human symbols even where the study used another organism, and not in the table's order.

Column: oncotarget-07-55352-s003.xlsx-LUAD-gene_A
Genes (71): ADAM23 AKT3 APEX1 ARID2 ATAD2 ATM ATR BLM BRCA1 CDC42 CDK2 CENPF CHEK1 CR1 CUL9 DHFR EGFR EPHA7 EPHB6 FANCC FANCD2 FANCE IKZF1 KRAS LPA LY6E MARK1 MCF2 MET MIER1 MKI67 MMS19 MNAT1 MSH2 MTOR MTR MUC2 MUS81 MYLK NOS1 NRAS NTRK3 PARP1 PIK3CA PLEC PLK1 POLE PRUNE2 PTEN PTPRH PTPRK RAD52 RAD54B RB1 RECQL5 RRM1 RUNX1T1 SETD2 SFRP1 SMURF1 STK11 TIAM1 TOP1 TOP2A TP53 TPO TRIO TRPM6 TXNRD1 VCAN WRN

Column: oncotarget-07-55352-s003.xlsx-LUAD-gene_B
Genes (371): ABCG8 ACVR1B ADAM10 ADAM12 AGAP2 AKAP12 AKAP3 ALOX5 ANAPC10 APP ARAP1 ARHGAP29 ARHGEF2 ARMCX3 ATM ATP1B1 BCAS2 BCL11B BICD2 BIRC5 BLM BMPR1B BRAF BRCA1 BRD4 BRIX1 CADPS2 CARD6 CASP10 CBL CBLB CCT7 CD1D CD244 CD86 CDC25C CDC73 CDH5 CDK1 CDK12 CDK2 CDK6 CDK7 CENPF CFB CFI CHEK1 CILK1 CKAP4 CLDN8 CLEC1B CLK2 CLSPN CLU CMA1 COL4A3 COL9A3 COPA CORT CP CPEB1 CPT1A CRNKL1 CRP CSF1R CSNK1E CUL2 CXCR2 DAXX DCAF6 DDC DLK1 DLL1 DMD DNAJB9 DNM2 DNMT3A DNMT3B DOCK3 DOK1 DSP EGFR EIF2AK3 EIF4A1 ELAC2 ELK4 ENAH EPAS1 EPB41L3 EPHA7 EPHB6 ERBB4 ERCC3 EVPL EXT2 EZH2 FAIM2 FANCD2 FAT1 FBH1 FBLN1 FCAR FER FLI1 FLT3 GAK GATA1 GATA3 GCC1 GHR GLI2 GNA13 GPNMB GRB10 GRB2 GTF2E1 GUSB H1-5 HDAC2 HDAC6 HSPA5 HSPH1 IGF1 IKBKE IKZF2 IL2 IL2RB IL3RA IL4R IL9R INHBA INPPL1 IQGAP1 IREB2 IRS1 ITCH ITGA11 ITPR3 JAK3 KAT6A KDM5B KEAP1 KIF4A KLF10 KPNA6 KRAS KRT7 KTN1 LCP1 LDLR LHCGR LIG4 LIPC LOXL4 LPL LTK LUM MAD1L1 MAG MAGEA4 MAP3K6 MAPK10 MAPRE1 MBP MCM2 METAP2 MIB1 MLH1 MLH3 MLLT3 MMS22L MN1 MORF4L2 MS4A1 MSH2 MTNR1A MTOR MUC2 MYCN MYLIP MYO6 NAB1 NCOA1 NCOA2 NCOA3 NDUFA13 NEDD8 NFKB2 NHEJ1 NIN NINL NONO NOTCH3 NR0B1 NR3C2 NR5A2 NRF1 NTN4 NUF2 NUP98 NXF1 NXT2 OPCML OPRM1 PAK3 PALB2 PARP1 PAX2 PAX5 PAX6 PBRM1 PBX3 PCNA PELI2 PER2 PGK1 PGR PIAS3 PIGR PIK3C2B PIK3CA PIK3CB PIWIL2 PKMYT1 PKNOX1 PLAT PLCB2 PLCG1 PLD2 PLK1 PLPP3 POLB POLD1 POLD2 POLM POLR2L POU3F3 PPFIBP1 PPM1D PPP2CB PPP2R5D PRDM1 PRDM4 PRDX1 PRF1 PRICKLE1 PRKAR1B PRKCA PRKCI PRKD3 PRKDC PRKN PRUNE1 PRUNE2 PSMB5 PSMB6 PSMD1 PTGFR PTK2B PTN PTPN11 PTPN13 PTPN14 PTPRA PTPRJ PTPRM PTPRS PXN RAB11FIP1 RAD23B RAD52 RAP1B RAP1GDS1 RASSF2 RB1 RBAK RBL1 RFC1 RILPL2 RIN1 RORA RPL7 RPS3 RPS6KA2 RREB1 RSF1 RUNX1T1 SATB1 SELE SEMG1 SERPINB2 SERPINE1 SF3B1 SF3B4 SFPQ SFRP2 SGK2 SIRPA SKIL SLAMF1 SLC25A6 SLC4A4 SLC6A2 SLIT2 SMARCC1 SMO SMURF2 SND1 SNRNP200 SNW1 SP4 SPARC SRPX2 STAT2 STIL SUPT5H SUV39H1 SVIL TAF1 TAF6 TBC1D1 TBC1D8 TBK1 TCF4 TFAP2A TFDP1 THBD THOC1 TIAM1 TIMELESS TLR8 TLR9 TNKS2 TOP1 TOP2A TOPBP1 TOPORS TP53 TP53BP1 TP53BP2 TPI1 TRAF6 TRIM24 TRIM8 TRRAP TSC1 TSC22D1 TTC27 TUBA1A TXNDC11 UBE2D3 UBE4B UNG UPP1 URI1 USP1 USP10 USP25 USP39 VCAN VCP WDCP WEE1 WRN XIAP XRCC1 XRCC5 XRN2 ZMIZ2 ZNF148 ZNF496

Column: oncotarget-07-55352-s003.xlsx-LUSC-gene_A
Genes (222): ABCC2 ACACB ADAM23 AFF1 AGAP2 AKAP13 AKAP3 AKAP9 AMPH ANPEP APC AR ARHGEF2 ARID2 ASH1L ATAD2 ATM ATR ATRX BAZ1B BCAR1 BCL11A BCOR BLM BRAF BRCA1 BRCA2 BUB1B CACNA1C CASR CCDC88A CDC42BPA CDH11 CDH2 CENPF CFH CHAT CHD4 CHRD CLSPN CLTC COL1A1 COL2A1 COL4A1 COL4A3 CR1 CREBBP CRNKL1 CTNNA3 CUL9 CUX1 CYLD DACH1 DCTN1 DICER1 DLC1 DMD DOCK3 DPYSL5 DSP EBF1 EGF EGFR EIF4G1 EP300 EPHA5 EPHB6 ERCC5 ESR1 F8 FAP FBXO11 FBXW7 FCAR FLNC FLT1 FN1 FSHR GABRB3 GATA3 GLI2 GPC3 GRIA1 HERC5 HGF HIF3A HIP1 HLA-A HSPG2 IGF2R IGSF8 IL17RA IL7R INSR IQGAP1 IRS1 ITGA11 ITGB4 JAK3 KAT6A KCNA5 KCNJ3 KEAP1 KIF1B KIT KNG1 KRAS KTN1 LAMA3 LAMA4 LAMB1 LCP1 LCT LEPR LHCGR LIG4 LRP5 MAD1L1 MAGEC1 MAGEE1 MAP2 MARK1 MCF2 MCM5 MECOM MED12 MEP1A MLLT10 MME MMP16 MMP8 MMS22L MSR1 MTOR MUC2 MUS81 MYC MYH9 MYLK MYO6 NCOA2 NCOA6 NCOR1 NCOR2 NCR1 NF1 NIN NOS1 NOTCH1 NOTCH2 NR1H4 NSD1 OBSCN PAK5 PCNT PDGFRB PDZD2 PIK3CA PIWIL1 PKD1 PLXNA1 POLE PPP2R1A PPRC1 PRDM2 PRKCG PRKD1 PRKDC PRKN PRUNE2 PSG2 PTEN PTPN13 PTPRF PTPRH RB1 RB1CC1 RECQL5 REG1A REG3A RGS3 ROBO1 ROBO4 ROS1 RPS6KA2 RREB1 RRM1 RUNX1T1 SAE1 SCRIB SELP SEMA6D SETBP1 SHPRH SIK3 SLIT1 SMARCA4 SNRNP200 SOS1 SP4 STARD13 SVIL TAF1 TBK1 TF TIAM1 TJP1 TP53 TP53BP1 TPR TRPC4 TYK2 UBE3A USP25 VCAN VEGFC VRK2 WEE1 WNK1 WRN ZDHHC17 ZEB2

Column: oncotarget-07-55352-s003.xlsx-LUSC-gene_B
Genes (540): ACTN4 ACVR2A ADAM10 ADAM12 ADAM9 ADIPOR2 AFDN AFF4 AFP AGTR1 AKAP12 AKAP9 AKT1 AKT3 ALK AMPH ANGPT4 ANPEP APAF1 APC APPBP2 ARHGAP29 ARHGEF12 ARMCX2 ARNT2 ASAP1 ASH1L ASH2L ATM ATRX BARD1 BCAS1 BCL11A BCOR BICD2 BLM BRAF BRCA2 BRIP1 BUB1 CARD11 CARD6 CASR CCAR1 CCDC88A CD1A CD1D CD226 CD44 CDC25C CDC42EP5 CDC6 CDH16 CDK1 CDK5RAP2 CDX2 CENPF CFB CHAT CHEK1 CHN2 CIC CILK1 CLCA2 CLDN16 CLIP1 CLOCK CNOT12 CNR1 COL17A1 COL1A1 COL4A1 COL4A3 COP1 CPT1A CRP CTNND1 CTTN CUL5 CUX1 CXCR4 CYB5R3 CYLD CYP19A1 DAB2 DBF4 DCUN1D1 DCX DDC DDR1 DHX9 DICER1 DLC1 DLGAP5 DNMT1 DNMT3B DPP4 DPYSL5 DRD2 DRD3 DSP EBF1 EDNRB EEF2K EGR2 EIF3A EIF4A1 EIF4G1 ELK4 ELL ENO2 EP300 EPHA5 EPHB6 EPS15 ERCC3 ERCC5 ESR1 ESRRB ETV1 ETV6 EVPL EZH2 F8 FANCA FANCB FANCC FAP FBH1 FBXL6 FBXO4 FBXW7 FCAR FGA FGB FGFR2 FGFR3 FLI1 FLT1 FLT4 FOXG1 FOXP1 FSD1 FSHR FUBP1 FYN FZD3 GABRB3 GAK GALR1 GATA3 GDNF GH2 GHR GHRHR GJA1 GLI2 GLRX3 GLUD1 GLUL GPAA1 GPC3 GPI GPNMB GRIA1 GSR GUCY2C HDAC4 HERC5 HGF HIF3A HIP1 HK2 HK3 HLA-A HLF HNRNPA1 HOXB8 HOXC10 HOXD10 HRAS HRH4 HSPA5 HSPB8 HSPG2 IFNGR1 IGF2R IGSF8 IL16 IL17RA IL7R IL9R INHBA INPPL1 INSR IQGAP1 IQGAP2 IRF8 IRS1 ITGA11 ITGA2 ITGA4 ITGAE ITGAV ITGB1 ITGB3 ITGB4 ITIH3 JAK2 KAT6A KAT6B KCNA5 KCNJ3 KIF14 KIF1B KIF2C KIF5B KIT KLF5 KMT2A KNG1 KRAS KTN1 LAMA3 LAMA4 LAMB1 LAMC2 LCP1 LDLR LEPR LHCGR LIG4 LILRB4 LMOD1 LPP LRP12 LRP5 LZTS1 MAD1L1 MAG MAGEE1 MAN1A2 MAP1B MAP2 MAP3K4 MAP3K5 MAP4K4 MAPRE1 MAPT MARK1 MBL2 MCC MCF2 MCM5 MDC1 MECOM MED1 MED12 MED28 MEF2C MEP1A MEP1B MET MLLT10 MME MMP16 MMP8 MMP9 MN1 MORF4L2 MPO MRTFA MSH6 MSN MSR1 MTOR MTTP MUC16 MUC2 MUS81 MYB MYC MYH9 MYLK MYO6 MYT1 NCAM1 NCOA1 NCOA3 NCOA6 NCOR1 NCOR2 NCR1 NEK8 NF1 NFATC1 NIN NLK NOS1 NOS2 NOTCH2 NOTCH4 NR0B1 NR1H4 NR4A2 NRAS NRBP1 NRP1 NRP2 NSD1 NSMAF NTSR1 NUF2 NUMA1 NUP214 NUP98 OBSCN OPCML OPRM1 OSBP2 OVGP1 PAK3 PAK5 PALB2 PARP1 PARP4 PAX3 PAX8 PBX1 PBX3 PCM1 PCNT PCSK2 PDGFRB PDZD2 PEG3 PELI2 PER1 PGM5 PHKA2 PICALM PIK3C2A PIK3CB PIWIL1 PKD1 PKMYT1 PLCB2 PLK1 PLPP3 PLXNA1 PLXNB3 PMS2 POLD1 POLD2 POM121 PON1 POU3F3 PPARGC1A PPARGC1B PPP2R1A PPRC1 PRDM1 PRDM2 PRKAA2 PRKCA PRKCG PRKCI PRKCQ PRKD1 PRKDC PRKN PROX1 PRSS1 PRUNE2 PSG2 PSMD1 PTCH1 PTCH2 PTEN PTGFR PTPN13 PTPN14 PTPN18 PTPN3 PTPRF PTPRH PTPRM PXN PYGB RASSF8 RB1CC1 RBBP6 RBL1 RBMX RECQL5 REG1A REG3A RFC4 RGS3 RINT1 RNF40 ROBO1 ROBO4 ROCK1 ROR2 ROS1 RPA1 RPL7 RPS19 RPS6KA2 RPTOR RREB1 RUNX1T1 SATB1 SCEL SCRIB SELE SELP SEMA6D SEMG2 SERPINA3 SERPINB2 SERPINI1 SETBP1 SETD2 SF3A2 SF3B1 SGK1 SGK2 SHPRH SIK3 SIRPA SLC25A6 SLC4A2 SLC6A2 SLIT1 SLIT2 SMAD4 SMARCA2 SMARCA4 SMARCC1 SMPD1 SNAI1 SNIP1 SNRPD2 SNRPF SNW1 SOS1 SP4 SRSF1 STAG1 STAR STARD13 STAT4 STIL SUPT5H SUV39H1 SUZ12 SVIL SYNE1 TAB3 TAL1 TANK TAPBP TBC1D1 TBX5 TEK TF TGFBI THBS2 TIAM1 TIE1 TJP1 TLR4 TLR8 TNFAIP3 TNFRSF10B TOP1 TOP2A TOP2B TOPBP1 TP53 TP53BP1 TP53BP2 TPO TPP1 TRAF1 TRAF6 TRIB3 TRIM24 TRIM32 TRIM37 TRIM8 TRIP11 TRPC4 TRPM7 TSC1 TSC2 TSHR TTC27 TTF1 TTK TUBA1A TXNDC11 TXNRD1 TYK2 TYRO3 UBE2D1 UBE3A UBR5 UCHL5 UNC5A UPF1 URI1 USP25 USP7 VAV2 VCAM1 VCP VDAC1 VDR VEGFC VRK2 WEE1 WRN WT1 WWC1 XIAP XRCC1 XRCC6 YY1AP1 ZAP70 ZBTB16 ZDHHC17 ZEB1 ZEB2 ZHX2 ZNF197 ZNF496 ZNF521

Column: oncotarget-07-55352-s003.xlsx-OV-gene_A
Genes (45): ANK3 APEX1 ATM ATR BLM BRCA1 CCAR1 COL6A3 EGFR FANCC FANCD2 FANCE INSR IQGAP2 KMT2A KRAS LATS1 LCT LRP1B MADD MET MTOR MUC16 MUS81 MYLK NLK NRAS PARP1 PIK3CA POLE PTEN RB1 SETD2 SNRNP200 TBK1 TOP1 TOP2A TP53 TP53BP1 TP53BP2 TRIP11 TRPC4 TRRAP TTN WRN

Column: oncotarget-07-55352-s003.xlsx-OV-gene_B
Genes (181): ADAM10 ALK ANGPT1 ARHGEF2 ARMCX2 ATF6 ATM BDKRB2 BLM BRAF BRCA1 C7 CAMK4 CASP5 CBLC CCDC88A CDK1 CDK12 CILK1 COL17A1 COL4A1 CTSL DCC DCTN1 DLC1 DNM2 DNMT3A DOCK3 DPP4 EIF2AK3 EIF4A1 ELN EPAS1 ERCC6 EXOC2 F2 FANCD2 FBH1 FBXW7 FES FGA FLT3 FLT4 GFRA1 GLG1 GNAS GPNMB GRB2 GSK3A HERC5 HK3 HLA-G HOXD10 HSPA5 IL16 IL21R IRS1 ITGA4 ITPR3 JAK3 KAT6A KDM5B KRAS LAMC1 LHCGR LTK LZTS2 MBP MC2R MKI67 MMP16 MMP8 MMS22L MTNR1A MTOR MUC16 MYH9 NCOA3 NCOA6 NDRG1 NEUROD1 NF1 NONO NOTCH2 NOTCH3 NR1H4 NTRK1 NUF2 NUMA1 NUP98 NXF1 NXT2 OSBP2 PAK3 PALB2 PAPPA PARP1 PARP4 PCNT PCSK2 PDGFRA PIK3C2A PIK3CB PKNOX1 POLD1 POLD2 POLM PRICKLE1 PRKCQ PRKD3 PRKDC PSMB5 PSMB6 PSMD1 PTEN PTGFR PTPA PTPN13 PTPRS PXN RAD23B RASSF2 RB1 RBBP6 RBL2 RFC1 ROR2 RPA1 RPS27A RREB1 SELP SHPRH SI SLC4A4 SLC6A2 SNRNP200 SNW1 SOS1 SP4 ST14 ST3GAL3 STAT5B SUPT5H SVIL SYNE1 TAF1 TAF6 TAPBP TBC1D8 TFDP1 TFRC TGFBR2 THBS3 THOC1 TIMELESS TJP1 TLR4 TMPRSS3 TOP1 TOP2A TOPBP1 TOPORS TP53 TRAF6 TRIM24 TRIM8 TTN URI1 USP1 USP7 VAV3 VDAC2 WRN XIAP XPC XRCC1 YBX1 YWHAE ZNF197 ZNF496 ZNF521

Column: oncotarget-07-55352-s003.xlsx-SKCM-gene_A
Genes (227): ABCG8 ACACB ADAM19 AKAP13 AKAP9 AKT1 AKT3 ALK AMHR2 ANGPT1 ANK3 ANPEP APC APEX1 ARAP1 ARFGEF2 ARHGAP29 ARHGEF2 ARHGEF5 ARID2 ASH1L ATAD2 ATM ATP2A3 ATR BAG6 BCAM BCAS1 BCL11B BLM BRAF BRCA1 BRCA2 BRD4 BTK C9 CBLB CCNA1 CCNE2 CD86 CDCP1 CDH16 CDKN2A CFB CFH CFI CFTR CHD4 CHEK1 CIC CIITA COL17A1 COL4A1 COL4A2 COL4A3 CRNKL1 CTNNA2 CTNNA3 CUL9 CYP2C9 CYP3A4 DAB2 DCC DDR1 DDX3X DLC1 DMD DNMT1 DRD2 DSP EGF EGFR EIF2AK3 ELN EPHB1 EPHB6 EVPL EZH2 F8 FANCC FANCD2 FANCE FASN FBLN1 FGFR2 FLNC FLT3 FLT4 FN1 GHR GLI2 GNAS GPLD1 GRIA1 GUCY2C HGF HK3 HSPG2 IDH1 IKZF1 IL21R IL33R IL7R INSR IQGAP2 ITGA5 ITGA8 ITGAE ITGB4 JUP KCNH2 KCNJ3 KIAA1549 KMT2A KRAS KRT10 KRT5 LAMA5 LAMB3 LAMC2 LEPR LHCGR LPA LRP1B LRP5 LTF MAGEC1 MAP1B MAP3K4 MDC1 MEP1A MERTK MET MIER1 MKI67 MME MSR1 MTOR MUC2 MUS81 MYC MYLK MYT1 NCOA3 NCOR1 NCOR2 NES NID1 NLK NOTCH3 NOTCH4 NPY1R NR3C2 NRAS NRP1 NTRK1 NUP98 PAK5 PAPPA PARP1 PARP4 PEG3 PIK3C2B PIK3CB PIK3CG PKD1 PLEC PLK1 POLE POM121 PPP6C PRKCB PRKCG PRKCQ PRSS1 PRUNE2 PSMB2 PTCH2 PTEN PTGFR PTPN14 PTPRD PTPRF RAC1 RAD52 RAD54B RB1 RBBP6 RECQL5 ROCK2 ROR2 RRM1 RUNX1T1 SAE1 SCEL SELP SEMG1 SEMG2 SERPINA3 SETBP1 SMURF1 STAT4 SYK TBC1D1 TBK1 TCF4 TEK THBS1 TIE1 TNC TNFRSF8 TNXB TOP1 TOP2A TP53 TP53BP2 TRPM6 TXNRD1 UBA2 UBR5 VAV1 VCAM1 VCAN VEGFC VWF WDR33 WRN

Column: oncotarget-07-55352-s003.xlsx-SKCM-gene_B
Genes (1398): ABCC2 ABCE1 ABCG5 ABI1 ABI3 ABL1 ABL2 ACHE ACKR2 ACP3 ACSL3 ACTA2 ACTB ACTN1 ACTN4 ACVR1 ACVR2A ADA ADAM10 ADAM15 ADAM23 ADAM9 ADCY6 AFDN AFP AGAP2 AGER AGT AGTR1 AHR AHRR AHSG AKAP10 AKAP12 AKR1C3 AKT1 AKT2 AKT3 ALCAM ALDH2 ALDOB ALDOC ALOX12 ALOX5 ALPP AMBP AMFR ANAPC10 ANAPC7 ANG ANGPT2 ANGPT4 ANTXR1 ANXA7 AP1G1 APAF1 APBA1 APOBEC1 APOC1 APP APPBP2 ARAF AREG ARHGAP26 ARHGDIB ARHGEF12 ARHGEF2 ARHGEF6 ARID2 ARMCX2 ARNT ARNT2 ARVCF ASAP1 ASH2L ASIC3 ASS1 ATF1 ATF4 ATF6 ATG4B ATM AVEN AVPR1B AXIN1 AXIN2 B2M BAG3 BAG4 BANP BAP1 BAX BAZ1B BCAR1 BCAS2 BCL2L11 BCL3 BCL6 BCL7A BCOR BCR BDKRB1 BDKRB2 BECN1 BICD2 BIN1 BIRC2 BIRC3 BIRC7 BLM BMAL2 BMP2 BMP3 BMP6 BMPR1B BMX BRAF BRCA1 BRCA2 BRF1 BSG BTRC BUB1 BUB1B C1QTNF1 C1QTNF5 C4B CA12 CA2 CA9 CADM1 CALD1 CARD6 CASK CASP1 CASP14 CASP3 CASP5 CASP7 CASP8 CAT CBFA2T2 CBFA2T3 CBL CBLC CCAR1 CCAR2 CCDC6 CCDC88A CCK CCKBR CCN4 CCND2 CCNE1 CCNL1 CCR1 CCR4 CCR5 CCT5 CD14 CD19 CD1A CD1D CD209 CD226 CD244 CD34 CD4 CD40 CD44 CD5 CD53 CD55 CD6 CD74 CD80 CDC14A CDC23 CDC25A CDC25B CDC42 CDC42BPA CDC42EP1 CDC42EP2 CDC45 CDC7 CDC73 CDH1 CDK12 CDK4 CDK5 CDK5RAP2 CDK5RAP3 CDK6 CDKN1A CDR2 CEACAM1 CEBPE CEP55 CFB CFLAR CFTR CHD4 CHEK1 CHEK2 CHN1 CHP2 CHRD CHRNA4 CIAPIN1 CIB2 CIDEA CILK1 CIP2A CLCA2 CLDN1 CLDN16 CLDN2 CLDN4 CLIC1 CLK2 CLOCK CLSPN CLTC CLTCL1 CLU CMA1 CNMD CNN1 CNOT3 CNR1 CNTRL COL4A2 COL4A3 COMT COP1 COPA COPG2 COPS2 COPS5 CPEB1 CPM CPNE1 CPSF3 CPT1A CRIPTO CRLF2 CRP CRY2 CSE1L CSF1 CSF3 CSNK2B CTNNA2 CTNNA3 CTNNB1 CTNND1 CTSA CTSE CUL2 CUL5 CXCR3 CXCR4 CXCR6 CYB5A CYLD CYP17A1 CYP19A1 CYP1A1 CYP2E1 DAB2IP DAP3 DAPK1 DAPK2 DAXX DBF4 DCAF1 DCUN1D1 DDR2 DDX18 DDX39A DDX39B DDX3X DDX5 DES DFFB DHX9 DLC1 DLGAP5 DLK1 DLL1 DLL4 DMD DMP1 DMTF1 DNAJA3 DNM2 DNMT3A DNMT3B DOK1 DPF2 DPP3 DPP4 DPYSL5 DRD3 DROSHA DSG2 DTX3L DUSP9 DYRK2 E2F1 E2F2 E2F3 E4F1 EBF1 ECM1 ECT2 EDA2R EDAR EDIL3 EDN1 EDN3 EDNRB EEF1A1 EEF2K EFNB3 EGFR EGR1 EGR2 EIF2AK2 EIF3A EIF4A1 EIF4A2 ELK4 ELL ELOA EML4 EMSY ENAH ENC1 ENO1 ENO2 EPAS1 EPB41L3 EPHA2 EPHA5 EPHB1 EPHB4 EPO EPS15 EPS8 ERBB2 ERBB3 ERCC1 ERCC3 ERCC4 ERCC5 ERCC6 EREG ERF ERG ERN1 ERO1A ESR1 ESR2 ESRRA ESRRB ESRRG ETS2 ETV1 ETV4 ETV5 ETV6 EVL EWSR1 EXOC2 EXT2 F10 F11R F2 F2R F7 FABP1 FAIM2 FANCA FANCB FANCC FANCD2 FANCG FAS FAT1 FBH1 FBXL6 FBXO11 FBXO7 FCGR2A FDPS FDXR FEN1 FES FFAR1 FGB FGD1 FGF23 FGF5 FGF6 FGF7 FGF9 FGFBP1 FGFR3 FGFR4 FGG FHL1 FHL3 FKBP4 FKBP5 FLI1 FLT4 FMNL1 FMOD FN1 FNBP1 FOLR1 FOSB FOXA1 FOXA2 FOXG1 FOXM1 FOXO3 FOXO4 FOXP1 FOXP4 FSCN1 FSD1 FTH1 FUBP1 FURIN FYN FZD2 FZD8 FZR1 GAB2 GAK GALNT12 GALNT2 GALR1 GAPDH GAS6 GATA1 GATA2 GATA3 GBP2 GCNT1 GFRA1 GGT1 GH2 GHR GHRHR GHSR GIPC1 GJA1 GJB6 GLG1 GNA11 GNA12 GNAI2 GNAQ GNAS GNB3 GNB4 GNL3 GOLM1 GOT1 GP1BA GPC3 GPHN GPI GRB7 GRK3 GRPR GSK3B GSN GSTA1 GSTM3 GUSB H1-5 HBP1 HCK HDAC3 HDAC4 HDAC5 HDGF HERC5 HERPUD1 HEXD HFE HGF HGFAC HIF1A HIPK2 HK2 HK3 HLA-DMB HLA-DQA1 HLA-DQB1 HLA-DRB1 HMGCR HMMR HNF1A HNF4A HNRNPA2B1 HNRNPK HOXA1 HOXB2 HOXB6 HOXB8 HOXD10 HOXD4 HPN HRAS HRH4 HSF1 HSP90AA1 HSP90AB1 HSP90B1 HSPA5 HSPA8 HSPD1 HSPG2 HSPH1 ICAM2 IFNGR1 IFNGR2 IGF1 IGF1R IGF2 IGF2BP1 IGF2R IGFBP1 IGSF8 IHH IKBKB IKBKE IKZF2 IL10 IL10RA IL13RA2 IL15 IL15RA IL17A IL17RA IL17RD IL1A IL1B IL21 IL23R IL2RA IL2RB IL33R IL37 IL3RA IL6R IL6ST IL7 IL7R IL9R ILF3 ING2 INHA INHBB INPPL1 INSR IQGAP1 IRF3 IRF4 IRF7 IRF8 IRS1 IRS4 ITCH ITGA11 ITGA2 ITGA3 ITGA5 ITGA9 ITGAE ITGAV ITGB1 ITGB5 ITGB7 ITIH3 ITPR3 JADE1 JAK1 JAK2 JAK3 KAT6B KCNA5 KCNH2 KCNJ3 KCNJ5 KCNMA1 KCNQ1 KDM5A KDM6A KEAP1 KHDRBS1 KHDRBS3 KIAA1549 KIF2C KIF4A KIF5B KIR3DL2 KIT KLC1 KLF12 KLF4 KLF6 KLK13 KLK3 KLK6 KLRC1 KLRC4 KLRK1 KPNA2 KPNA6 KRAS KRT10 KRT13 KRT18 KRT20 KRT5 KRT6A KRT7 KRT8 KTN1 L1CAM L3MBTL1 LALBA LAMA5 LAMB1 LAMB3 LAMC1 LATS1 LATS2 LCP1 LDHA LEPR LGALS4 LHCGR LIG4 LIN9 LIPC LLGL1 LMO2 LMOD1 LNPEP LOXL4 LPA LPAR2 LPL LPP LRAT LRP12 LTK LUM LYN LZTS2 MAD1L1 MAG MAGED1 MAML2 MAN1A2 MAP2K1 MAP2K3 MAP2K4 MAP2K7 MAP3K3 MAP3K6 MAP4K1 MAP4K3 MAP4K4 MAPK1 MAPK10 MAPK14 MAPK7 MAPK8IP1 MAPK9 MAPKAPK2 MARK2 MASP2 MAT2A MAT2B MATK MBD4 MC2R MCC MCF2 MCL1 MCM2 MCM5 MCM6 MDFI MDM2 MED1 MEF2D MEN1 MEP1A MET METAP2 MGMT MIB1 MITF MKI67 MKNK1 MLC1 MLF1 MLH1 MLH3 MLLT6 MME MMP1 MMP10 MMP11 MMP12 MMP13 MMP16 MMP17 MMP2 MMP24 MMP25 MMP3 MMP7 MMP9 MMS22L MN1 MOCS3 MORF4L2 MPL MPO MPP3 MPRIP MRE11 MRTFA MS4A1 MSH3 MSH6 MSLN MSR1 MST1R MTA2 MTNR1A MTOR MTR MTSS1 MTUS1 MUC2 MUTYH MVP MX1 MXD1 MYB MYBL2 MYC MYCL MYCN MYD88 MYH10 MYH9 MYO1C MYO6 MYT1 NAA15 NAB1 NASP NAT2 NBR1 NCAM1 NCKIPSD NCOA1 NCOA3 NCOA4 NCOR2 NDC80 NDRG1 NDUFA13 NEDD4 NEK2 NEK8 NEU1 NEU3 NEU4 NEUROD1 NF2 NFATC2 NFE2L2 NFIL3 NFKB1 NFKB2 NGF NGFR NID1 NIN NINL NKX2-1 NKX3-1 NLK NMT1 NOD1 NONO NOS2 NOTCH1 NOTCH3 NOX4 NPM1 NPPB NPY NPY1R NR0B2 NR1H4 NR1I3 NR3C1 NR3C2 NR4A1 NR4A2 NR4A3 NR5A1 NR6A1 NRDC NRF1 NRIP1 NRP1 NRP2 NSD1 NSMAF NT5E NTRK2 NTSR1 NUAK2 NUCLEOLIN NUF2 NUMA1 NUP214 NUP98 NXF1 OBSCN ODC1 OPCML OPRM1 ORM1 OSBP2 OSM P2RY2 PABPC1 PAK1 PAK2 PAK3 PAK5 PAK6 PALB2 PAPPA PARP1 PARVG PATZ1 PAX2 PAX3 PAX5 PAX6 PAX8 PAX9 PAXIP1 PBRM1 PBX3 PCGF2 PCM1 PCNA PCSK2 PCSK9 PDCD4 PDE4A PDGFD PDGFRA PDGFRB PDIA2 PDIA3 PDLIM5 PEG10 PELI1 PELI2 PER1 PER2 PER3 PES1 PGK1 PGM5 PHKA2 PI3 PIAS3 PIDD1 PIGU PIK3C2A PIK3CA PIK3CB PIK3CG PIK3R1 PITX2 PIWIL1 PKM PKMYT1 PKN3 PKP3 PLAAT3 PLAG1 PLCB2 PLCD1 PLCD3 PLCG1 PLD2 PLEC PLK1 PLK2 PLPP3 PLXNA1 PLXNB1 PLXNB3 PML PMS1 PMS2 POLD1 POLI POLL POLM POLR2A POLR2L POM121 PON1 POR PORCN POT1 POU1F1 POU2AF1 POU2F1 POU2F3 POU5F1 PPARA PPARG PPARGC1A PPARGC1B PPFIBP1 PPM1A PPM1B PPP1CB PPP1R12A PPP1R13L PPP1R14A PPP1R1B PPP2CB PPP2R1B PPP2R2B PPP6C PRC1 PRDM2 PRDX6 PRF1 PRICKLE1 PRKAA2 PRKACA PRKCB PRKCE PRKCG PRKCH PRKCI PRKCQ PRKCZ PRKD1 PRKD3 PRKDC PRKN PRMT5 PROC PRPF3 PRSS1 PSG2 PSMB2 PSMB5 PSMB8 PSMC3 PSMD1 PSMD2 PTCH1 PTEN PTGER2 PTGFR PTGS2 PTH1R PTHLH PTK2B PTK6 PTN PTOV1 PTPA PTPN1 PTPN11 PTPN13 PTPN18 PTPN7 PTPRA PTPRF PTPRH PTPRJ PTPRM PXN RAB11FIP1 RACK1 RAD17 RAD23B RAD51C RAD52 RAD54B RAF1 RALGDS RARA RASSF2 RASSF4 RASSF5 RASSF8 RB1 RB1CC1 RBBP4 RBBP6 RBBP8 RBL1 RBL2 RBM10 RBM14 RBMX RBP1 RBPJ RBPMS RCVRN RECK RECQL RECQL5 REG1A REG3A REL RELA RELB REPS1 REPS2 RFC1 RHBDF1 RHOH RICTOR RIN1 RIPK3 RNF2 RNF40 ROBO1 ROCK1 ROCK2 RORA RPA1 RPH3AL RPL10 RPL5 RPL7 RPS16 RPS27A RPS6KA2 RPTOR RREB1 RRM2B RSPH14 RTN4 RUNX2 RUVBL2 RXRA RXRG S100A8 S100A9 SAA1 SAA2 SAE1 SART3 SATB1 SCARB1 SCEL SCGN SCNN1B SCTR SDC1 SELENBP1 SELL SELP SEMA3A SEMA3F SEMA4D SEMA6D SERPINA1 SERPINB13 SERPINB2 SERPINB3 SERPINB9 SERPINE1 SERPINF1 SERPINF2 SERPING1 SERPINI1 SETBP1 SF3A2 SF3A3 SF3B1 SF3B4 SFPQ SFRP2 SGK2 SGO1 SH2D3A SH2D3C SH3KBP1 SH3PXD2A SHBG SHC3 SHH SHPRH SIGLEC7 SIM2 SKAP2 SKI SLA2 SLAMF1 SLC16A1 SLC18A2 SLC25A6 SLC2A1 SLC4A2 SLC4A4 SLC6A2 SLC6A4 SLC9A1 SLPI SMAD1 SMAD2 SMAD9 SMARCA2 SMARCA5 SMARCC1 SMC1A SMO SMURF2 SNAP25 SND1 SNRNP200 SNW1 SOS1 SOSTDC1 SOX10 SOX17 SOX6 SP1 SPAG9 SPARC SPARCL1 SPDEF SPDYA SPEN SPINT2 SPP1 SPRY2 SREBF1 SRPX2 SRSF3 SS18 SSBP2 SSTR1 SSTR2 SSTR3 SSTR5 SSX2IP SSX3 ST3GAL3 ST7 ST8SIA2 STAG1 STAT1 STAT2 STAT3 STAT4 STAT5B STAT6 STC2 STEAP3 STIL STK11 STK38L STMN1 STMN2 SUFU SULT1E1 SUPT5H SUV39H1 SVIL SYVN1 TAB1 TAB2 TAC1 TACC3 TADA3 TAF1 TAF15 TAF6 TAL1 TALDO1 TAP2 TBC1D1 TBC1D8 TBK1 TBP TBX5 TBXA2R TCEA2 TCF12 TCF21 TCF7L2 TCL1A TDP2 TERT TFAP2B TFAP2C TFDP1 TFEB TFR2 TFRC TGFB3 TGFBI TGFBR2 TGIF2 TGM2 THBD THBS2 THBS3 THRB TIE1 TIMELESS TIMP3 TIMP4 TJP1 TLR1 TLR2 TLR3 TLR7 TLR9 TMEM8B TMPO TMPRSS3 TNC TNFAIP6 TNFRSF10A TNFRSF10B TNFRSF10D TNFRSF11A TNFRSF11B TNFRSF13B TNFRSF17 TNFRSF1B TNFRSF21 TNFRSF25 TNFRSF8 TNFSF10 TNFSF11 TNFSF14 TNFSF18 TNFSF8 TNIP2 TNK2 TNKS TNKS2 TOP1 TOP2A TOP2B TOPBP1 TOPORS TP53 TP53BP2 TP73 TPD52L3 TPM1 TPO TPP1 TPT1 TRA2B TRAF1 TRAF3 TRAF5 TRAF6 TRAF7 TRAK1 TRIM22 TRIM24 TRIM27 TRIM28 TRIM31 TRIM37 TRIM8 TRIO TRIP11 TRPC3 TRPC6 TSC1 TSC2 TSG101 TSHR TTC27 TTF1 TTK TTN TUBA1A TUBGCP3 TXNDC11 TXNRD1 TXNRD2 TYK2 TYRO3 UBA2 UBA7 UBASH3B UBE2D1 UBE2I UBE3A UBR5 UCHL1 UGT2B7 UNC5A UPK1B UPK3A UPK3B UQCRC1 URI1 USP10 USP25 USP39 USP7 USP9Y VAV1 VAV2 VAV3 VCAM1 VCAN VCP VDAC1 VDAC2 VEGFA VEGFD VHL VIL1 VIM VRK2 VTN WAS WDCP WDR33 WEE1 WIPI1 WNT2 WNT3A WNT5B WNT7B WRN WT1 WTIP WWP1 WWP2 XIAP XPC XRCC1 XRN2 YEATS4 YES1 YY1 YY1AP1 ZAP70 ZBTB33 ZDHHC17 ZEB1 ZEB2 ZFHX3 ZHX1 ZHX2 ZIC1 ZMIZ2 ZMYM2 ZNF148 ZNF197 ZNF384 ZNF521 ZP3 ZYX

Column: oncotarget-07-55352-s003.xlsx-STAD-gene_A
Genes (70): ACVR2A AKT1 AKT3 APEX1 AR ARHGEF11 ARID2 ATM ATR BLM BRCA1 CADM1 CCDC88A CDH11 CENPF CHEK1 COL6A3 CTNNB1 EGFR EIF3A EPHA5 ERBB3 ERBB4 FANCC FANCD2 FANCE FAT1 FBLN1 HOXA1 IGF2R ITPR3 KDR KIAA1549 KMT2A KMT2D KRAS LAMA5 LPA LRP1B MADD MAGEC1 MET MIER1 MKI67 MUS81 MYLK NID1 NLK NOTCH4 NR3C2 NRAS NSD1 PAPPA PARP4 PDGFRB PER2 PIK3CA PLCE1 PLK1 POLE PRRT2 PTEN RB1 RRM1 STK3 TBK1 TOP1 TOP2A TP53 TP53BP2

Column: oncotarget-07-55352-s003.xlsx-STAD-gene_B
Genes (834): ABCE1 ABCF1 ABCG8 ABI1 ABL1 ABL2 ACAT2 ACKR2 ACTA2 ACTB ACTN1 ACTR1A ACVR1 ADA ADAM10 ADAM28 ADAM9 ADCY6 ADRB2 AFF1 AGAP2 AGTR2 AIF1 AIMP2 AKAP3 AKR1C3 ALDOB ALK ALOX12 ALPG ALPP AMHR2 ANGPT1 ANGPT2 ANPEP ANTXR1 ANXA2 AP1G1 APOC1 APP AQP4 ARHGAP29 ARHGEF2 ARNT2 ASAP1 ASIC3 ATM ATOH1 ATP2A3 AURKA AXIN2 AXL BAG3 BANP BAP1 BCAM BCL11A BCL11B BDKRB2 BICD2 BIRC3 BIRC5 BLM BLOC1S1 BMP3 BMP6 BMPR1B BNIP3 BRAF BRIX1 BRMS1L BTRC BUB1B C1QTNF5 C7 CALD1 CALR CASK CASP5 CASP7 CAT CBFB CBL CBLB CCKBR CCNA1 CCT5 CCT7 CD1A CD1D CD4 CD40LG CD44 CD5 CD6 CD79A CDC25B CDC25C CDC37 CDC42BPA CDC7 CDC73 CDH16 CDH3 CDH5 CDK12 CDK2 CDK5 CDK6 CEACAM3 CES1 CFB CFI CFTR CHEK1 CHN1 CHN2 CHRNA4 CILK1 CIP2A CKAP4 CKMT1B CLDN16 CLEC1B CLIP1 CLK2 CLP1 CLTC CNOT12 CNOT3 CNTRL COL4A3 COMT COP1 COPS6 CORT CP CPSF3 CPT1A CREB1 CRTC2 CSE1L CSF1R CSK CTCF CTLA4 CTSL CTTN CUL2 CUL5 CXCR2 CXCR5 CYB5R3 CYLD CYP19A1 CYP1A1 CYP2C9 CYP2E1 DAB2IP DACH1 DAPK1 DBF4 DCAF1 DDC DDR2 DDX5 DICER1 DLL1 DLL4 DMAP1 DMD DMP1 DNAJB6 DNM2 DNMT3A DOCK3 DPYSL5 DRD2 DROSHA DSG2 DTX3L DYRK1B DYRK2 E4F1 ECE1 ECM1 EDAR EDF1 EDN1 EEF1A1 EEF1A2 EEF2 EFNB2 EFNB3 EGFR EGLN1 EGR1 EGR2 EIF2AK2 EIF3I EIF4A1 EIF4A2 EIF5A EIF6 ELF4 ELK4 ELN EMB EML4 EMSY ENO1 ENO2 EPAS1 EPHA7 EPHB4 EPS8 ERAP1 ERCC3 ERCC5 ERRFI1 ESR1 ESRRB ESRRG ETV1 EVL EXT2 EZH2 F10 F2R F7 FANCC FAP FAS FBH1 FBXL6 FBXO11 FBXO7 FDPS FES FGA FGB FGF10 FGF9 FGFR2 FHL1 FKBP10 FKBP4 FLOT2 FNBP1 FOXC1 FOXL2 FOXO4 FSCN1 FZD2 FZD3 FZR1 G3BP2 GALNT2 GALR1 GAS6 GATA3 GATA4 GBP1 GCC1 GEMIN4 GFRA1 GH2 GHR GHRH GHSR GLG1 GLS2 GLUD1 GNA11 GNAI1 GNB4 GOLGA5 GOPC GPC1 GPI GPS1 GRB10 GRK3 GRM4 GRP GRPR GSDME GSK3A GSK3B GSN GSR GSTA1 GUCY2C GUSB HAND1 HCK HDAC2 HDAC3 HFE HGFAC HGS HHIP HIF1A HK1 HK3 HLA-C HLA-DMB HLA-DRA HLA-E HLF HMGCR HMMR HMOX1 HNRNPK HOXC10 HOXC9 HOXD4 HSP90B1 HSPA5 HSPA8 HTRA2 HYAL2 IFNAR1 IGFBP3 IGSF8 IKBKB IL18R1 IL1RAP IL21R IL23R IL3RA IL7R ING1 IREB2 IRS1 ITGA11 ITGAE ITGAV ITGB1 ITGB3 ITGB5 ITGB7 ITIH3 JADE1 JAG1 JAK1 JAM3 KCNB1 KDM5B KDM6A KEAP1 KHDRBS3 KIF2C KIR2DL4 KIT KLF10 KLF4 KLF6 KLK1 KLK6 KMT2D KPNA2 KRAS KRT10 KRT18 KRT5 KRT6A KRT7 KRT8 LAMC1 LCP1 LDLR LIG4 LILRB4 LIMS1 LIMS2 LMNB1 LMO1 LOX LOXL4 LPP LRP1B LTA LTK LUM LYN LZTS1 MAG MAGEA4 MAGEC1 MAGED1 MAP2K1 MAP2K4 MAP3K6 MAP4K1 MAPK8 MAPRE1 MAPT MATK MBD1 MBD2 MC2R MCAM MDM2 MECP2 MED1 MEF2D MEP1A MET MIB1 MIER1 MITF MKKS MLH1 MLLT3 MMP25 MMS22L MN1 MOK MORF4L2 MPO MRTFA MSH3 MSN MSR1 MTA2 MTNR1A MTOR MTSS1 MVP MX1 MXD1 MYB MYCL MYCN MYO6 MYOD1 NAB1 NAPA NAT2 NBN NBR1 NCAM1 NCKIPSD NCOA2 NCOR1 NCSTN NEDD4 NEDD8 NEIL2 NEK2 NEK6 NEO1 NES NEUROD1 NFE2L2 NFKB2 NFKBIB NGFR NHEJ1 NINL NKX3-1 NLK NMT1 NMT2 NONO NOS2 NOS3 NOX1 NQO1 NR1I3 NR2F2 NR3C1 NRDC NRF1 NTN1 NTRK1 NTRK3 NUCLEOLIN NUP88 NUP98 NXF1 NXT2 ODC1 ORAI1 ORM1 OSBP2 OSM OVGP1 PAK1 PAK2 PAK3 PAK6 PALB2 PALLD PAPPA PARP1 PAX3 PBX3 PCM1 PCNA PCSK2 PDE4A PDGFB PDGFC PDGFD PDGFRA PDLIM5 PEG10 PELI1 PELI2 PER1 PES1 PGM5 PIDD1 PIK3CA PIK3CB PINX1 PIWIL1 PIWIL2 PKMYT1 PKN3 PKNOX1 PKP3 PLCB2 PLEC PLEKHO1 PLK1 PML PMS1 PMS2 POLD1 POLM POLR2A POMC POT1 POU2F3 POU3F3 PPARD PPARGC1B PPFIBP1 PPM1A PPM1D PPP1CB PPP1R13L PPP2CB PPP2R1A PPP2R1B PPP2R2B PPP2R5D PPP5C PPRC1 PRDM1 PRKCB PRKCD PRKCG PRKCH PRKCQ PRKD1 PRKDC PRNP PROC PRPF3 PRRX1 PRSS1 PRUNE1 PSG2 PSIP1 PSMA7 PSMB2 PSMD1 PTBP1 PTEN PTGES2 PTGFR PTK6 PTN PTOV1 PTP4A3 PTPA PTPN11 PTPN13 PTPN3 PTPRF PTPRK PXN PYGB RAB11A RAD23B RAD52 RAET1E RAF1 RALBP1 RAP1A RAP1B RAP1GDS1 RASGRF1 RASSF1 RASSF2 RASSF8 RB1CC1 RBAK RBBP4 RBBP8 RBL1 RBM10 RBPMS RECK REG1A RELA RELB RET RFXANK RGS7 RHBDF1 RILPL2 RINT1 RNF40 ROCK2 RPA1 RPL18A RPS14 RPS27A RPS6KB1 RPSA RRAS RREB1 RTKN RTN4 RUNX1 RUNX2 RUVBL1 RUVBL2 RXRA SCARB1 SCEL SCNN1B SELL SELP SEMA6D SEPHS1 SERPINA1 SERPINA3 SERPINB2 SERPINE2 SERPINF2 SERPING1 SERPINH1 SETBP1 SETD2 SF3B1 SF3B4 SFRP1 SGK2 SGO1 SH2D3A SH2D3C SHBG SHC1 SHC3 SI SIGLEC7 SIRPA SIRT1 SKAP2 SKIL SLAMF1 SLC25A6 SLC6A2 SLC6A4 SLC7A5 SLIT1 SMAD5 SMARCE1 SMC1A SMO SMPD1 SMURF1 SNRNP200 SNRPD2 SOCS1 SOCS3 SOSTDC1 SOX1 SOX17 SOX9 SP3 SPHK1 SPRY4 SREBF1 SRPRB SSTR3 SSX2IP ST13 ST3GAL3 ST7 ST8SIA2 STAT2 STAT3 STAT4 STEAP3 STK38L STK4 SULT1E1 SUPT5H SUV39H1 SUZ12 SVIL SYK SYNE1 TACC3 TADA3 TAF1 TAF15 TAF6 TALDO1 TAP1 TAP2 TAPBP TBC1D1 TBC1D8 TBP TCEA1 TCF3 TCF7L2 TDP2 TEK TERF2 TERF2IP TERT TFAP2B TFDP1 TFPI2 TGFB1 TGFB3 TGFBI TGM2 THBD THBS3 THOC1 THRAP3 THRB TIE1 TIMELESS TJP1 TLR1 TLR2 TLR4 TLR7 TLR8 TLX1 TMPO TNFAIP1 TNFAIP3 TNFRSF10C TNFRSF11A TNFRSF19 TNFRSF1A TNFRSF21 TNFSF18 TNIP2 TNK2 TNKS TNKS2 TNNI2 TOPBP1 TP53 TP63 TPBG TPD52L1 TRA2B TRAF3IP2 TRAF6 TRIM24 TRIM25 TRIM29 TRIM32 TRIM33 TRIM37 TRIM8 TRIO TRIP11 TRPC3 TRPC6 TSC22D1 TTC27 TTF1 TUBA1A TUBB3 TUBGCP3 TXNDC11 TXNRD2 TYK2 TYRO3 UBASH3B UBE3A UHMK1 UNC5A URI1 USP10 USP39 VAV3 VCAM1 VCP VDAC1 VDR VEGFC VIPR1 VTN VWF WEE1 WNT1 WNT5A WNT7B WSB2 WWOX XIAP XRCC1 XRCC4 XRCC5 YEATS4 YWHAE ZAP70 ZBTB33 ZC3H10 ZEB2 ZIC1 ZMYM2 ZNF148 ZNF496 ZNF764 ZNF83 ZP3 ZYX
